Gene lists read by software from the paper's tables and supplementary files (Rummagene). Names were converted to human gene symbols, whatever the organism studied; row order is not kept.

Genes (1189): FUOM NUBP2 GBA2 TMEM63B LRRC28 DPH7 RBM41 RFC5 ARMC2 FBXL3 CDKN3 PARP3 FXR1 LPCAT3 IL11RA ZNF322 TSG101 ARRDC1 PLEKHA1 PXN RNF34 DNAH14 EBF3 ZDHHC11 INTS11 CEP131 TMEM218 CAMKK1 HYCC2 CDKL1 RPS6KB2 MAMLD1 FMNL1 ARHGEF1 YTHDF1 ACSL6 BICRA CTU2 TMEM175 ARMC10 PHKA1 L3MBTL1 ENDOV ZNF559-ZNF177 METTL22 TNC MRPS11 XPO6 SYPL2 PPP6R2 RWDD4 REV3L FRA10AC1 BAZ2B FPGT GLMP ZNF430 NIN C22orf39 MRPL22 MLH3 FANCD2 IKZF2 TNRC18 NCOR1 SPNS1 IMMP1L ZEB1 GULP1 SETD9 EPB41L2 EGLN1 HSP90AA1 PPM1A CDH24 PAQR5 CDK10 MFSD11 TRIM16 SLC25A44 ISOC2 SLC6A9 TCTN3 NAXE SLC35A3 YLPM1 CCDC66 MKRN2 MED11 TBC1D20 DNM1L ABCC8 LMBR1 DPF1 SHF SLCO4A1 ZNF23 LNPK TNRC6B ZSCAN12 IPO13 DDX41 DNAJB2 NQO2 HOXA1 DCXR MVB12A NBPF3 C2CD3 FAAH TGFBRAP1 USP19 RAB2B ZNF41 UBA2 MED6 TRMT2B LIN54 MYD88 CDCA3 HEMK1 HMGCS1 TEX14 WARS2 PRMT2 DICER1 CEP162 STRADA TMEM179B CDK5RAP1 GTF3C1 DMTF1 WASF3 RWDD1 PTPN3 INO80E ALG11 PPP5C TRIM7 LRP1 EIF4G3 CDV3 PRKRA ZNF786 SHC1 CNOT1 USP54 METTL15 MIER1 ENAH CTTN ZNF26 KMT2A ELL2 RBM6 RNF216 NRCAM LZTS3 CBFA2T2 SPPL2B GEM YBX3 DVL2 RPRD2 INTS8 ZNF165 GAA GABRR2 COASY RNH1 UBE2O OSBPL7 R3HDM1 RHOT2 RPP38 DQX1 KIF23 GUCY1A1 ADAM23 NLGN1 SAYSD1 ASPM SYDE2 PTBP2 TMEM129 SYVN1 TMEM120A DCLRE1C SIPA1L1 ELP1 SRSF11 KLC1 NSD2 SART3 HMGN3 INTS6 PRXL2B USP21 TEPSIN CCPG1 KCTD17 CANT1 DIAPH1 TSLIG1 NONO PNCK NUFIP2 AMPH TTF2 MPRIP EPB41 NRP1 ZNF384 CCDC78 LRRC37B HEXD MTA1 RTN3 EP400 PTS ZNF561 BICDL1 NICN1 MRPL3 GLYR1 GAPVD1 RBMX FBXO41 SUOX CPSF7 PON2 FAM3A NUDC ZNF260 STAG2 FBRS RAI2 PRORP IRF3 ZNF124 PKP4 POU2F2 MXRA8 KLHL20 AP1S2 ZNF655 GK5 NPM1 NBN PITPNM2 RTN4 TFDP1 ARV1 KAT6A ZNF674 METTL17 PIM1 FASTKD3 UBE2E3 PPP2R5C KANK2 BTBD3 KMT5C SEPTIN4 FUZ GRK6 ZNF692 LARP1 PHYHD1 ARHGEF39 ATXN2L CCDC50 AAAS RECK RNF40 FLNA SLC35B4 PIMREG BTN2A2 DCAF1 RBM26 ATRX LTAP1 ARHGEF25 DBT CPNE1 TBL1X APRT POLR2J3 JMJD8 ZNF121 AP3S1 ANKAR BCL2L11 NMRK1 ZNF536 GPATCH8 SENP3 MLLT3 NDUFAF6 PRDM15 ZNF274 GART BCL2L2-PABPN1 SLC25A1 ARRB2 CYB561A3 PRPF40B ZNF680 DUS1L PSMG4 SGCB ANXA6 SDCCAG8 TUFM TRIM68 TAF1C HIBCH CHTF18 GAS6 SBF1 KCNIP2 TMEM161B AP2M1 PPIP5K1 ASIC3 ECEL1 COPS2 NSD1 IFRD2 PLCB4 ANKRD13C TECR NCR3LG1 ZMYM1 CUL9 TOX2 SYNE2 PPCS PHAF1 ADGRL1 RIMS4 BUD23 SGO1 EXOG CCNY CTNNB1 ZDHHC21 ING4 RHOA MKNK1 ZCCHC8 PPP2R5D DDX31 CNOT6 ABCD4 MARK3 ADGRB2 KNL1 ANKS3 SNX13 NR4A2 MXRA7 SLC39A13 CDK13 ANKRD11 KMT5A SLC6A8 NUMB LRP8 UBXN6 RUFY1 ULK3 PLEKHJ1 PLPP1 KANSL3 CTBP2 SCRIB HNRNPA3 SPAG5 MTF2 S100A13 SH2B1 ZMYM2 PITPNA OSGEPL1 DYRK1A PRPF40A MSI1 MBOAT2 DAGLA CCNL2 FRMD3 PFKM ARFIP1 MGA RALGAPA1 FNBP1 VPS50 CDC25C PYROXD2 LMO7 ASL RAD51C CRB3 MIPOL1 ADISSP ZNF420 SAMD4B ADGRE5 SPOPL CD47 PAXX ITGB1BP1 NCOA1 TRMO HMCES MFSD12 UBE2G2 AFMID MANBA GLCE NAPA PAPOLA URI1 LBHD1 HPS4 AFF4 TSC2 ELP2 HP1BP3 GLMN PABIR2 ZNF615 ATG7 SUCO MIOS TMC6 ZNF227 ENOX1 ZNF133 TMEM259 MTIF3 MFSD6 NXPE3 MAGI1 HEXIM2 SCAP SYT3 PPARA ZHX3 CCDC91 TMCO6 CLSTN1 SEPTIN3 SLC25A37 SUSD4 PCF11 POGLUT1 PKD1 SEZ6L2 RUFY3 UBE2F ADRM1 PTK2 TRIP12 LOXL3 BPTF DELE1 KMT2D DENND4B DMTN CASK LRRC37A3 TBC1D23 KCTD3 TMEM214 ZNF468 COA1 SOCS4 MMS19 SLC9A5 CEP250 EIF4G1 MBNL1 BRCA1 ATP7B TRIM65 METTL9 TSLIG3C NSUN4 RAPGEF6 DPCD NCKIPSD CCP110 TMPO RBMXL1 CSNK1D PCNX1 PC ARSJ ASCC2 JMJD1C LYPLA2 MNMIP1 GGT1 UBE3A SLF1 PTAR1 FGFR1 PROCA1 ZNF518A POLR1H NFRKB CENPU SEMA4D WDR27 KIF18B SHLD2 SLC25A10 FAM219B CHST10 SEC31A YWHAE MEF2A CDHR3 PRRT4 MTCH2 DSP PTPRF SLC25A48 FNIP2 REV1 AURKB CARS2 EML5 ZNF160 CCNT2 EXOSC2 LCORL MANBAL SERBP1 TASOR2 AARS2 INIP CYP2R1 KRIT1 SLC75A1 DOT1L CELF5 ATP11C COQ8B RECQL4 MORN5 PABPC4 PRPSAP2 SMG7 MAP2K5 ANAPC15 MTX1 NEK7 DTX3 MPC1 CCDC24 KLHL24 RUSC1 PCYT2 PEAK1 EVC MAP4 MYLK MCOLN3 SUN2 GPR161 DCTN2 NACA SRSF10 UBAP2L NT5C2 MPI TRMU RCCD1 MAST1 SETD5 MARK2 PTGES3L-AARSD1 CSNK1A1 MTMR6 AMDHD2 PMEL NSUN5 PPFIA2 FARSB CBX6 PAK1 SHOC2 CDADC1 FRAS1 NFAT5 AP3M1 SPAG9 SEC16A CEP20 PLOD2 ITGA6 MPP1 TAOK2 EEF1D DMPK DZIP1L POFUT2 ZNF569 UCKL1 HSD17B10 DENND10 ENOSF1 RPP30 CSNK2A1 GPBP1L1 POLL NFATC2IP ARMC7 CCNE2 FLNB RNF167 APEX1 PIGL QSOX2 JRKL TRIM25 ZNF37A PGAP3 TMEM131 PHF7 CNST ZNF888 TIMM50 MICU3 PIGG FNIP1 RHOT1 MDM4 DDX1 IQCH RBKS FAM13B NSMF C2orf42 BROX GREB1L DNHD1 ASAH2B ZBTB37 ZNF248 NUDT5 CCDC82 RESF1 ANKRD26 FUBP1 TRIQK HAGHL IL18 ZFYVE21 EEF1B2 ACCS NETO2 NADK HMGB1 VAMP1 SETMAR PCBP4 CREM TRIP10 MPZL1 C18orf54 SLC26A11 IVNS1ABP ZC3H12A EIF2B4 CEP97 TMEM254 PALS1 UTRN STK11IP TRIM2 SORBS1 YTHDF2 COL13A1 TNFRSF10B AKAP7 FAM135A COQ3 YBEY NOL11 KIAA0586 ZBED11 RBM47 NDUFS1 AKT2 GATAD2A RABL2A ZNF100 DTX2 DENND2C VPS8 C5orf24 NUDT16L1 KIAA1217 B4GALNT1 PLCB2 SS18 CDCA2 UCHL5 WHR1 BLTP1 HARS2 SRSF12 CLCC1 APP STX10 ABCB8 MPDU1 NUDT1 KIAA1958 HSF4 FOXRED2 ARHGAP5 XRRA1 FKTN LRIF1 ADGRL3 BSPRY ZNF638 FEZ2 PRUNE1 IFT88 PGPEP1 BTNL9 TRIM52 RAB18 MSANTD2 DST TRABD SINHCAF MECOM IQSEC1 ORMDL1 PKN2 MGME1 SCAF11 TPCN2 TMUB2 CHCHD7 GNPAT MSTO1 PDXK ZNF345 WIPI2 RABL2B ZDHHC1 PSMG1 MRTFB ARHGAP17 NEIL1 CDKAL1 SMUG1 SYT12 PSRC1 ZNF544 PRRC2B KHDRBS1 SH3BGRL NPC1 RAPGEF2 MASTL SH3GLB2 ACAA1 ANKMY1 NCBP3 TSNAXIP1 SUGCT RHBDD3 COPS3 HMGXB4 PAXBP1 SIRT7 ZBTB25 SPRTN CDK5RAP3 RAD9A RCBTB2 PIGZ ITGB1BP2 BECN1 NSMAF KAZALD1 CIAO1 AMMECR1L ATP6V1E2 NKTR HDIP1 PPIP5K2 RHEBL1 ZNF410 LETMD1 ATP6V0A1 ETF1 RAB11FIP5 ZFP62 CALD1 OSBPL3 KBTBD2 STRBP MYO18A NPAS1 MDM2 RHBDD1 SEPTIN10 ADPRH GPR137 SFI1 DENND6A MINDY3 FASTKD1 TRMT1 CNBP TNRC6A AAMP RABGAP1L GALNS GTF2I PCBP2 TTC3 STRN4 PIP5K1C TMEM234 DZANK1 SLTM FDPS BEND7 SUPT5H TNFAIP3 IDI1 ZNF567 FAM228B CDKL3 TMEM53 PLSCR4 MYSM1 ARHGEF7 SLC29A1 MYB ARHGDIA PDSS1 TFPI C11orf65 TCF7L2 KCTD9 USP35 SYT1 GK MTERF4 HMGN1 INO80C MYRF CKMT1B PACRGL SLC68A1 VAPA CCDC159 KHK TPST1 SEC22C PTOV1 ODF2L ZBTB14 CABYR UAP1 WDR25 GCH1 RCC2 PRAF2 BCAP29 N4BP2L2 ATP5F1D PRC1 MOK TMEM106C CARD8 ZFYVE28 LPAR1 PEX14 ATG9A LRRFIP2 WSB1 PATZ1 DOP1A METTL3 ECSIT YIPF5 ADCYAP1R1 ZC3H13 HMBOX1 RPAIN NDOR1 SGSM3 COMMD4 SPECC1 P4HA2 DEPDC1 TRIM66 REX1BD SUPT20H USP39 WDR89 FAM151B DNAJC4 STAMBP SLC25A29 ARAP3 HDAC1 FASTK VDAC2 PCBP3 INTS7 COL25A1 FN1 WDSUB1 USP10 DDIAS CAMK2G MCTP1 MAP4K2 PTPRS BDH2 ISYNA1 STXBP6 CLK1 ZSCAN23 MINK1 NPRL2 RPL10 KAT2A DDX3X ZNF778 ARB2A SPDL1 ASNSD1 SFT2D1 AMIGO2 VPS16 SLK LRRCC1 ZCCHC10 SUV39H2 ABI1 USP28 RNF138 PIGT ZUP1 EML1 SLC9A8 EME1 PSMC5 NEK10 NKX2-5 POMT1 PDCD6IP TMOD4 DCUN1D4 ANAPC16 KMT2B ARHGAP33 PLSCR1 ADAMTS20 TMEM135 GGA1 RANBP10 TPK1 TIA1 THOC6 ANK1 OXA1L PNKP ANKZF1 RGS7 AKAP8L RNF123 ZSCAN21 ZBTB48 AKAP9 BCAS4 DISC1 MITD1 IP6K2 ADD1 SRRT NEXN PI4KB SLC38A12 TRPT1 MAPKAPK5 ZBTB21 MUTYH GOLIM4 RPL10A HYOU1 USPL1 DOCK11 MTRF1 RALGPS1 ABCF3 DOCK7 TLE4 MMS22L DKC1 NBPF1 HACL2 CARM1 RBM23 REXO1 SSBP3 SLC44A5 RMND5B RIF1 AMN1 ANKRD31 HPCAL4 FAM168B ZSCAN26 ZFX METTL21A TTC7A TADA2A KIF14 IDH3B RPL28 RNF181 RBM4B SPOP ECI2 TPRA1 TFB1M DALRD3 ZDHHC3 ZNF711 PJA1 AKAP11 SYTL4 STARD3NL COPS6 TPM1 CREBZF SACM1L CACNB3 SLIT2 CHD8 STOX1 ASCC3 WDR31 SMPD2 HAP1 APLP2 ZNF177 ADAM22 ZNF875 ZNF644 ZNF239 SLC35G2 OPA1 MAP4K4 MTG1 ESCO1 UGGT1 KIF21A GTSE1 QTRT2 BAZ2A SDF4 ISG20L2 ABLIM2 IKZF4 UBN2 SLC26A6 PSME4 ZNF789 DHRS11 TRAK1 GALNT11 ARHGAP22 NUP43 MTG2 SNAPC5 NIT1 PPM1K SIK3 R3HDM2 DERPC PPIA NIPBL MBD1 TMEM9 UBE2D4 ACOT9 POLM CWC15 RANGRF NEK9 CELF1 PBRM1 MMP24OS OTUD4 LLGL1 IDH3G C5orf22 IGSF9 COQ6 RREB1 WIZ GPRASP2 STK4 ACSL4 ADAR DHFR CPEB2 CEP57L1 STRN3 MZT2A PICALM ELOVL1 SHROOM1 RFPL2 ERC1 ZNF550 TMEM255B CAMKK2 ZNF74 STK38 HMG20A ZSCAN32 KIF27 FRYL VAC14 CEBPZOS TSPAN17 CFAP298 ZNF232 USP53 EIF2AK2 BEX3 CCDC14 LAS1L C3orf18 CDK20 KAT14 MBD5 MYL6 TYK2 DPH2 NAB1 METTL26 TOP3B TENT2 HYCC1 MTNAP1 PLAGL1 PLEKHG2 ALDH16A1 ATAD5 PRKAG1 CEP95 YIF1A SLC25A26 OSBPL6 PRKD3 AP4B1 TMEM25 NASP ZNF346 ZNF383 NIF3L1 AIRIM ZNF678 SMG1 SCYL1 TLE1 TMEM116 CDHR1 PPP1R12B
Column: MCO2-5-e712-s001.xlsx-Table_S1-Gene_Name

Paper: PMC11387721
